Gene lists read by software from the paper's tables and supplementary files (Rummagene). Names were converted to human gene symbols, whatever the organism studied; row order is not kept.

Genes (11): CD33 CD38 CD7 CD70 CD93 FLT3 HSPA5 IL3RA KIT LILRB3 PRAME
Column: fimmu-16-1572407.nxml-Table_1-Targets

Paper: PMC12081463
